Paper: PMC8487861
Source: Rummagene, which extracts columns of genes from supplementary tables. Genes are given as human symbols even where the study used another organism, and not in the table's order.

Column: dddt-15-4125.nxml--Gene
Caption: The gene expression was analyzed by the 2−ΔΔCt method. Primer sequences are shown in **Table 2**  Primer Sequences for qRT-PCRMMP1MMP3MMP7MMP9MMP12GAPDH
Genes (6): MMP1 MMP9 MMP12 MMP7 MMP3 GAPDH
